Paper: PMC12756094
Gene lists read by software from the paper's tables and supplementary files (Rummagene). Names were converted to human gene symbols, whatever the organism studied; row order is not kept.

Column: DataSheet1.docx-0-Gene
Genes (99): ATP6V1E2, SLC39A6, SLC9A3, ATP2A2, ATP2C1, SLC30A7, ATP8B1, ATP5MC1, ATP6V0E1, SLC41A2, FXYD5, ATP6V0C, ATP6V1F, ATP2B4, TUSC3, ATP11B, ATP9B, TCIRG1, ATP5F1B, ATP5MC3, SLC25A28, ATP6V0D1, SLC24A1, ATP5MF, ATP5PF, SLC31A1, ATP8B2, SLC4A2, SLC9A8, ATP6V1H, MAGT1, ATP5F1D, ATP2B1, SLC9A1, ATP5F1C, ATP5MG, SLC20A2, SLC9B2, SLC39A13, SLC12A2, ATP5F1A, ATP5IF1, ATP13A3, SLC39A1, SLC39A10, ATP7A, SLC25A14, SLC8A1, ATP5PO, SLC30A1, SLC39A4, SLC9A7, ATP6V1E1, SLC4A8, ATP6V1C1, ATP5MK, SLC9A6, SLC39A3, SLC30A4, XPR1, ATP8B3, SLC30A6, SLC31A2, SLC39A7, SLC30A5, ATP5F1E, ATP6V1D, ATP11C, SLC41A1, ATP1B1, ATP5MC2, ATP1B3, ATP5PB, ATP6V0A1, SLC30A9, ATP5MJ, ATP6V0A2, ATP10D, ATP13A2, SLC8B1, ATP7B, SLC4A11, ATP2A1, SLC52A2, SLC39A14, ATP6V1A, ATP5PD, ATP1A1, ATP11A, SLC25A37, ATP5ME, SLC9A5, ATP6V1G1, ATP9A, ATP13A1, SLC4A7, ATP6V1B2, SLC20A1, ATP6V0E2

Column: DataSheet1.docx-1-Channel_name
Genes (53): TRPC1, TMEM120A, CLCC1, TMEM63B, CLCN5, TRPM7, TMEM38A, CALHM2, CLIC1, TRPV2, TRPV4, SCN8A, CCDC51, TMEM63A, SMDT1, GJC2, SCN9A, SCN5A, VDAC2, TPCN2, VDAC3, CALHM5, TMCO1, KCND1, TMEM175, HCN2, CLCN4, KCNJ2, MCU, HCN3, TMBIM1, TRPM4, TMEM38B, VDAC1, TMBIM4, MICU1, TRPV1, CLIC4, MCOLN1, AQP3, PACC1, MICU2, TPCN1, TRPM2, ASIC1, AQP5, MCUR1, TRPC4, TMBIM6, CLCN3, CLIC3, MICU3, ASIC3

Column: DataSheet1.docx-1-Gene
Genes (101): ASIC3, LRRC8D, SCNN1A, BEST1, TMEM109, CLCC1, CLCN2, PANX2, AQP5, LRRC8C, PIEZO1, PKD1, CALHM2, GHITM, PACC1, TRPV2, LRRC8E, ORAI1, TPCN1, CHRFAM7A, GJC2, TMEM63A, CLIC4, HCN3, TRPC1, KCNN4, TMBIM6, GJA1, TRPM7, KCNMA1, CLCN5, CALHM5, TMEM63B, VDAC2, HVCN1, P2RX5, TRPC4, P2RX7, CATSPER2, ANO8, MICU2, VDAC3, SCN9A, CLCN6, ASIC1, TMEM38A, VDAC1, KCNJ2, TMEM120A, TMBIM4, AQP3, CLCN7, ITPR3, CCDC51, PANX1, TMC7, TRPM2, ITPR2, ANO7, SCN5A, CLNS1A, LRRC8A, CLIC3, MCOLN1, CLCN4, TMEM175, ITPR1, GLRB, SMDT1, ANO6, KCNK2, SCNN1D, MCU, KCNT2, SCN8A, TPCN2, TRPM4, KCNK6, PKD2, ORAI3, HCN2, ORAI2, GJC1, TMEM38B, PSEN1, TMCO1, CHRNA5, CLCN3, MICU3, KCND1, CATSPER1, MICU1, CLIC1, ANO10, MCUR1, GABRE, TRPV1, NALCN, P2RX4, TRPV4, FAIM2

Column: DataSheet1.docx-2-Gene
Genes (12): CACNG6, STIM1, SCN1B, CACNA2D4, KCNIP2, CACNG8, CACNB1, STIM2, KCNAB2, CACNB3, KCNIP3, KCNAB3

Column: DataSheet1.docx-3-Gene
Genes (11): ADORA2B, ADRA1B, ADORA1, ADRB2, P2RY2, ADRB1, TMC6, ADORA2A, GABBR1, P2RY11, HRH1

Column: DataSheet1.docx-4-Gene
Genes (7): FGFR1, PDGFRB, FLT1, IGF1R, FGFR3, KDR, EGFR
